Paper: PMC6937214
Source: Rummagene, which extracts columns of genes from supplementary tables. Genes are given as human symbols even where the study used another organism, and not in the table's order.

Column: 41388_2019_Article_969.nxml--Locus
Caption: cells, we analyzed the behavior of additional DDR signaling components. As both γ-H2AX and 5**3**  Genes downregulated in LOXL2 knockdownLOXL2SEP-T7THBS1MAPK14PM20D2CAV2TMED5GNG12TMEM123PRMT5NRASRBBP4PTPN1TRAPPC6BGALNT3CDK6TWISTNBFAM91A1CPEB4CARNMT1CCSAPATP11CFERMT2ADCY9LIMCH1FTLTMEM106BIL11LTV1DMBT1BASP1STK3PRIM2SCD5WWC1ERCC3PTP4A2SNRPGDUS3LLCLAT1TMEM64GINS1G0S2C1QBPTMEM9BANOS1SH3GLB1MAZTMEM97PDCD6IPADAMTS1TGM2LAMTOR3PKIAFAM58AMCM6BLOC1S6CD83HSPA6NHLRC2SLC25A46CLSPNTGFBR2RAP1BSKAP2SLC7A2UNGCCDC86CPED1MBNL2BICC1NHLRC3TCF12BCL2WDFY1STT3BPGRMC1SLC9A6TMX1HIST1H2BAPRNPSIX4RRP1BCLGNIPMKMFAP3LKLHL23ADAM9SGMS1SLC38A1BMP2KHIST1H2AHRAB8BSCOCUSP13HIST2H3DZNF618GALNT7CDCA7STARD4RANBP1GSPT1HIST1H2BMFUBP1ATAD2TNKS2MUSKDYNLL2AKAP12MRPL19CHPT1TMEM245PDLIM3PITPNBTEX264MCM3FAM111BPLEKHA3LOXZHX1PDE4DCOX11CHMLUSF2TYMSSFXN1DDI2SDF2SLC1A5RBBP8GOT2CYB5R4SERPINE1FGF5FAM111AHS3ST3B1DERL1DUSP10PCNAWDR76SNRPB2MPP1CCDC126GPD2GANABITGAVGANSLC16A7RAB2APRKAB1SLC44A1ZC3H12CZBTB44CEP97FAM135ATAB2OXCT1LPXNCXCR4ATP8B1MYH10YIF1BRRM2BLDLRAP1CXCL8TMEM200BGLIPR1HSPA4LEDEM3SNX2IFIT3CDC6GPR137CNNMTHBEGFSRPK2LIMK1PPME1POLE2PRKCSHUSP3837469CNN2PHF10MDFICHERC5DPY19L3MTRGXYLT1KITLGC19orf12SHISA2TWF1RBM38EIF5A2FBXL17PPIL1PI4K2BMMS22LGADD45AMIS12SNX4PDE1C39692PAQR4FAM171BNRKASH2LMAD1L1E2F1DPY19L4ICKGPR108ADNP2TSEN15CCDC80KANSL3SKP2RPS19BP1COX18MCM8ETS2PKMYT1NEGR1SH3BGRL2SUV39H2C3orf58TFPI2PURAGINS2NIPAL2RCN3CCND2RAVER2CHFRKCNK1CHSY3FAM222ASPHK1FRMD3EFEMP1ANXA10FAM169AWASF3TBC1D4ERCC6NMUCOILHIST1H2AARAB9BVSIG10NKRFCORO2AARNT2TBPCHAF1BHSBP1L1E2F8HOXB9ALDH5A1GNG5ADGRV1SRP19POLHKLHL28CDKN2AIPMTRF1LSLC36A4HHIPSIMC1DENND1BKCTD12EXTL2SEMA3DTRIM6RAB28TGFBRAP1CRISPLD1PHKA1MTMR9LZTFL1SRD5A1SNX27UHRF1RIMS2MID1C1DNEURL1BTLR2PHLPP2TMEM243FLNCPOLR3GGPR63CLMPRAB38XRCC3OAS3GATA2C9orf40MINDY2ANK3CDT1NCOA1LIG4MRPS36IFI44AFAP1L1HPSEDDIT3MMDBRMS1LPOLR2ALYPD6ATXN1AP1M2EDN1PLBD1MND1ABCB10NFIAILDR2RTKN2IL1RAPMPHOSPH6TRMT13PRTFDC1MARCH3PYGO1PIP4K2CPABPC4LNSUN4ADAMTS6LRRCC1P2RX5FAM167ADEF6LEF1OSBPL6ZNF804ATMEM60FAT3CAMK4RUNX2GLRBCOBLL1DIRC2HTR7RAC3PLSCR4EYA4FANCLNAT8LCHAC2EVI2BBMPERCDK14LONRF3RNF152GDF11LRP4MOKCENPPAIM2C19orf47SATB2RIMKLBVCPKMTSLC4A4ABHD14ACACNA2D1FAM196BCENPVB4GALT4CSRP2CABLES1LRRK1NRP2EDNRBEGFL7KISS1SLC16A10SLC2A13NRCAMAPLNC19orf24CNKSR2NLRP3WDYHV1CHRNA5LRRC8BVGLL3CCNA1ATRNL1MAGEC1AMIGO1IL7RC4orf19EPM2AFEZF1USP43SMARCD3ATP6V0A4DTWD2AOC2HELBPCDH7FASPPP1R3EPTNCAMK2N1DIXDC1CNTN1SESTD1CLEC2BSIX2ZDHHC21GCKRPLEKHA7CCNORORASOSTPDE3BPLEKHH2TESK2REEP1GPR155PRKAR2BMYCT1ARRDC4VEPH1TMEM182HSPA2GSTA4SCARA3DDNCABYRRAB42MPP2MESP1SLC30A4TSPAN12TMEM79SHISA3JDP2KIF7ADAMTSL4CCDC163CRABP2SLC9A1MARK1ZNF503OSGEPL1PRRG4EPHA7ADAM22RSAD2ARID5AMARC1CLCN5TMOD2NPTXRMCIDASSUSD3SLC35A1DNAJC22SYT16FAM89AALDH1A3FAM98CDPF1CCDC3DUSP19KCNC4APLP1PRR16AOC3GNALPTGER2GUCY1B3C8orf37SH3BP1PPM1EFREM2GPR160EPB41L4AS1PR5JPH1KLF15CTSWASTE1CHDHEIF4E3SLC6A8CYP27A1C11orf45HSD17B6TRPV4GRIP1SLC26A7PRKCQAKAP5AC004656.1MAP3K7CLSLC1A3TIGD1LAMA1RHOJLINC01446CD99P1FRG1CPLINC02029PTGFRFAM184ACIDECPAL080250.1SYTL3PCOLCE2TRPC3TMEM27ATOH8GRK3RNU1-1GYG2P3H [...]
Genes (630): AARD ABCB10 ABHD14A ACOT4 ADAM22 ADAM9 ADAMTS1 ADAMTS3 ADAMTS6 ADAMTSL4 ADCY9 ADGRV1 ADNP2 AFAP1L1 AGO2 AIM2 AKAP12 AKAP5 ALDH1A3 ALDH5A1 AMIGO1 ANK3 ANKAR ANOS1 ANXA10 AOC2 AOC3 AP1M2 APLN APLP1 APOC1 ARID5A ARNT2 ARRDC4 ASH2L ASPHD2 ASPNAT ASTE1 ATAD2 ATOH8 ATP11C ATP6V0A4 ATP8A2 ATP8B1 ATRNL1 ATXN1 B4GALT4 BASP1 BCL2 BEND4 BICC1 BLOC1S6 BMP2K BMP6 BMPER BRME1 BRMS1L C19orf12 C19orf47 C1D C1QBP C1orf116 C9orf40 CABLES1 CABYR CACNA2D1 CAMK2N1 CAMK4 CARNMT1 CAV2 CCDC126 CCDC136 CCDC163 CCDC3 CCDC80 CCDC86 CCNA1 CCND2 CCNO CCNQ CCSAP CD14 CD83 CDC6 CDCA7 CDHR3 CDK14 CDK15 CDK6 CDKN2AIP CDT1 CENPP CENPV CEP97 CFAP418 CHAC2 CHAF1B CHDH CHFR CHML CHPT1 CHRNA5 CHSY3 CILK1 CITED1 CLCN5 CLEC2B CLGN CLMP CLSPN CLTRN CNBD2 CNGA1 CNKSR2 CNN2 CNTN1 COBLL1 COIL COL7A1 CORO2A COX11 COX18 CPEB4 CPED1 CPNE5 CRABP2 CRISPLD1 CSRNP3 CSRP2 CTSW CXCL8 CXCR4 CYB5R4 CYP1A1 CYP27A1 CYP27B1 DDI2 DDIT3 DDN DDR2 DEF6 DENND1B DERL1 DHRS2 DIO2 DIPK1B DIPK2A DIXDC1 DMBT1 DNAJC22 DNM3 DOK6 DPF1 DPY19L3 DPY19L4 DTWD2 DUS3L DUSP10 DUSP19 DUSP2 DYNLL2 E2F1 E2F2 E2F8 EDEM3 EDN1 EDNRB EFEMP1 EGFL7 EIF4E3 EIF5A2 ELOVL3 EN2 EPB41L4A EPHA7 EPM2A ERCC3 ERCC6 ERVMER34-1 ETS2 EVI2B EVL EXTL2 EYA4 F12 FAM111A FAM111B FAM124A FAM135A FAM167A FAM169A FAM171B FAM174C FAM184A FAM222A FAM89A FAM91A1 FANCL FAS FAT3 FBXL17 FERMT2 FEZF1 FGF5 FLNC FREM2 FRMD3 FTL FUBP1 G0S2 GAB3 GADD45A GALNT3 GALNT7 GAN GANAB GATA2 GCKR GCSH GDF11 GINS1 GINS2 GLIPR1 GLRB GNAL GNG12 GNG5 GON7 GOT2 GPD2 GPR108 GPR137C GPR155 GPR160 GPR37 GPR63 GPR75 GRHL1 GRIP1 GRK3 GSPT1 GSTA4 GUCA1B GUCY1B1 GXYLT1 GYG2 H2AC1 H2AC12 H2BC1 H2BC14 H3C13 HBEGF HELB HERC5 HHIP HMGN5 HNF4G HOXB9 HPSE HS3ST3B1 HSBP1L1 HSD17B6 HSD17B8 HSPA2 HSPA4L HSPA6 HTR1D HTR7 ICA1L ICAM4 ID2 ID3 IFI44 IFI44L IFIT3 IL11 IL1RAP IL20RA IL7R ILDR2 INSYN2B IPMK ITGAV JDP2 JPH1 KANSL3 KCNC4 KCNK1 KCNMB4 KCTD12 KGD4 KIF7 KISS1 KITLG KLF15 KLHL28 KREMEN1 LAMA1 LAMTOR3 LANCL3 LCLAT1 LDLRAP1 LEF1 LIG4 LIMCH1 LIMK1 LONRF3 LOX LOXL2 LOXL3 LPXN LRAT LRP4 LRRC8B LRRCC1 LRRK1 LTV1 LYPD6 LZTFL1 MAD1L1 MAGEC1 MAGI2 MAP1A MAP3K7CL MAPK14 MARCHF3 MARK1 MAZ MBNL2 MCIDAS MCM3 MCM6 MCM8 MCOLN3 MDFIC MESP1 MFAP3L MID1 MINAR1 MINDY2 MIS12 MMD MMS22L MND1 MNX1 MOK MPHOSPH6 MPP1 MPP2 MRPL19 MTARC1 MTMR9 MTR MTRF1L MUSK MYCT1 MYH10 MYSM1 NCOA1 NDNF NEGR1 NEURL1B NFIA NHLRC2 NHLRC3 NIPAL2 NKRF NKX3-2 NLRP3 NMU NNMT NPR3 NPTXR NR2F1 NR4A3 NRAS NRCAM NRK NRP2 NRTN NSUN4 NTAQ1 OAS3 OSBPL6 OSGEPL1 OSR2 OXCT1 P2RX5 P3H3 PABPC4L PAQR4 PARD6G PCDH7 PCNA PCOLCE2 PDCD6IP PDE1C PDE3B PDE4D PDF PDLIM3 PDXP PGCKA1 PGRMC1 PHF10 PHKA1 PHLPP2 PI4K2B PIP4K2C PITPNB PKIA PKMYT1 PLBD1 PLEKHA3 PLEKHA7 PLEKHH2 PLSCR4 PM20D2 POLE2 POLH POLR1F POLR2A POLR3G POU3F2 POU6F1 PPIL1 PPM1E PPME1 PPP1R3E PRELID3A PRIM2 PRKAB1 PRKAR2B PRKCH PRKCQ PRKCSH PRMT5 PRNP PRR16 PRRG4 PRTFDC1 PTCH2 PTGER2 PTGFR PTN PTP4A2 PTPN1 PURA PYGO1 RAB28 RAB2A RAB38 RAB42 RAB8B RAB9B RAC3 RANBP1 RAP1B RAVER2 RBBP4 RBBP8 RBM38 RCN3 REEP1 RHOJ RILP RIMKLA RIMKLB RIMS2 RNF152 RORA RPGRIP1 RPS19BP1 RRM2B RRP1B RSAD2 RTKN2 RUNX2 S1PR1 S1PR5 SATB2 SCARA3 SCARF2 SCD5 SCOC SDF2 SEMA3D SEPTIN7 SEPTIN8 SERPINE1 SESTD1 SFXN1 SGMS1 SH3BGRL2 SH3BP1 SH3GLB1 SHISA2 SHISA3 SIM2 SIMC1 SIX2 SIX4 SKAP2 SKP2 SLC16A10 SLC16A7 SLC1A3 SLC1A5 SLC25A46 SLC26A7 SLC2A13 SLC30A4 SLC35A1 SLC36A4 SLC38A1 SLC44A1 SLC49A4 SLC4A4 SLC6A8 SLC7A2 SLC7A7 SLC9A1 SLC9A2 SLC9A6 SMAD9 SMARCD3 SNRPB2 SNRPG SNX2 SNX27 SNX4 SORBS1 SOST SP5 SPHK1 SRD5A1 SRP19 SRPK2 SSPN ST6GALNAC3 STARD4 STK3 STOX1 STOX2 STT3B SUSD3 SUV39H2 SYNGR1 SYPL2 SYT11 SYT16 SYTL3 TAB2 TAGLN3 TBC1D4 TBP TBX1 TCF12 TESK2 TEX264 TFAP2E TFPI2 TGFB3 TGFBR2 TGFBRAP1 TGM2 THBS1 THBS2 TIGD1 TLR2 TMED5 TMEM106B TMEM117 TMEM123 TMEM182 TMEM200B TMEM243 TMEM245 TMEM60 TMEM64 TMEM74 TMEM79 TMEM97 TMEM9B TMOD2 TMTC1 TMX1 TNIP3 TNKS2 TPH1 TRAPPC6B TRIM6 TRMT13 TRPC3 TRPV4 TSEN15 TSLIG3C TSPAN12 TSPAN8 TTLL11 TWF1 TYMS UCN2 UFSP1 UHRF1 UNG USF2 USP13 USP38 USP43 VASH2 VCPKMT VEPH1 VGLL3 VSIG10 VXN WASF3 WDFY1 WDR72 WDR76 WWC1 XRCC3 YIF1B ZBTB44 ZC3H12C ZDHHC21 ZHX1 ZNF503 ZNF618 ZNF804A

Column: 41388_2019_Article_969.nxml--Gene_name
Genes (630): AARD ABCB10 ABHD14A ACOT4 ADAM22 ADAM9 ADAMTS1 ADAMTS3 ADAMTS6 ADAMTSL4 ADCY9 ADGRV1 ADNP2 AFAP1L1 AIM2 AKAP12 AKAP5 ALDH1A3 ALDH5A1 AMIGO1 ANK3 ANKAR ANOS1 ANXA10 AOC2 AOC3 AP1M2 APLN APLP1 APOC1 ARID5A ARNT2 ARRDC4 ASH2L ASPHD2 ASPNAT ASTE1 ATAD2 ATOH8 ATP11C ATP6V0A4 ATP8A2 ATP8B1 ATRNL1 ATXN1 B4GALT4 BASP1 BCL2 BEND4 BICC1 BLOC1S6 BMP2K BMP6 BMPER BRME1 BRMS1L C19orf12 C19orf47 C1D C1QBP C1orf116 C9orf40 CABLES1 CABYR CACNA2D1 CAMK2N1 CAMK4 CARNMT1 CAV2 CCDC126 CCDC136 CCDC163 CCDC3 CCDC80 CCDC86 CCNA1 CCND2 CCNO CCNQ CCSAP CD14 CD83 CDC6 CDCA7 CDHR3 CDK14 CDK15 CDK6 CDKN2AIP CDT1 CENPP CENPV CEP97 CFAP418 CHAC2 CHAF1B CHDH CHFR CHML CHPT1 CHRNA5 CHSY3 CILK1 CITED1 CLCN5 CLEC2B CLGN CLMP CLSPN CLTRN CNBD2 CNGA1 CNKSR2 CNN2 CNTN1 COBLL1 COIL COL7A1 CORO2A COX11 COX18 CPEB4 CPED1 CPNE5 CRABP2 CRISPLD1 CSRNP3 CSRP2 CTSW CXCL8 CXCR4 CYB5R4 CYP1A1 CYP27A1 CYP27B1 DDI2 DDIT3 DDN DDR2 DEF6 DENND1B DERL1 DHFR DHRS2 DIO2 DIPK1B DIPK2A DIXDC1 DMBT1 DNAJC22 DNM3 DOK6 DPF1 DPY19L3 DPY19L4 DTWD2 DUS3L DUSP10 DUSP19 DUSP2 DYNLL2 E2F1 E2F2 E2F8 EDEM3 EDN1 EDNRB EFEMP1 EGFL7 EIF4E3 EIF5A2 ELOVL3 EN2 EPB41L4A EPHA7 EPM2A ERCC3 ERCC6 ERVMER34-1 ETS2 EVI2B EVL EXTL2 EYA4 F12 FAM111A FAM111B FAM124A FAM135A FAM167A FAM169A FAM171B FAM174C FAM184A FAM222A FAM89A FAM91A1 FANCL FAS FAT3 FBXL17 FERMT2 FEZF1 FGF5 FLNC FREM2 FRMD3 FTL FUBP1 G0S2 GAB3 GADD45A GALNT3 GALNT7 GAN GANAB GATA2 GCKR GCSH GDF11 GINS1 GINS2 GLIPR1 GLRB GNAL GNG12 GNG5 GON7 GOT2 GPD2 GPR108 GPR137C GPR155 GPR160 GPR37 GPR63 GPR75 GRHL1 GRIP1 GRK3 GSPT1 GSTA4 GUCA1B GUCY1B1 GXYLT1 GYG2 H2AC1 H2AC12 H2BC1 H2BC14 H3C13 HBEGF HELB HERC5 HHIP HMGN5 HNF4G HOXB9 HPSE HS3ST3B1 HSBP1L1 HSD17B6 HSD17B8 HSPA2 HSPA4L HSPA6 HTR1D HTR7 ICA1L ICAM4 ID2 ID3 IFI44 IFI44L IFIT3 IL11 IL1RAP IL20RA IL7R ILDR2 INSYN2B IPMK ITGAV JDP2 JPH1 KANSL3 KCNC4 KCNK1 KCNMB4 KCTD12 KGD4 KIF7 KISS1 KITLG KLF15 KLHL23 KLHL28 KREMEN1 LAMA1 LAMTOR3 LANCL3 LCLAT1 LDLRAP1 LEF1 LIG4 LIMCH1 LIMK1 LONRF3 LOX LOXL2 LOXL3 LPXN LRAT LRP4 LRRC8B LRRCC1 LRRK1 LTV1 LYPD6 LZTFL1 MAD1L1 MAGEC1 MAGI2 MAP1A MAP3K7CL MAPK14 MARCHF3 MARK1 MAZ MBNL2 MCIDAS MCM3 MCM6 MCM8 MCOLN3 MDFIC MESP1 MFAP3L MID1 MINAR1 MINDY2 MIS12 MMD MMS22L MND1 MNX1 MOK MPHOSPH6 MPP1 MPP2 MRPL19 MTARC1 MTMR9 MTR MTRF1L MUSK MYCT1 MYH10 MYSM1 NCOA1 NDNF NEGR1 NEURL1B NFIA NHLRC2 NHLRC3 NIPAL2 NKRF NKX3-2 NLRP3 NMU NNMT NPR3 NPTXR NR2F1 NR4A3 NRAS NRCAM NRK NRP2 NRTN NSUN4 NTAQ1 OAS3 OSBPL6 OSGEPL1 OSR2 OXCT1 P2RX5 P3H3 PABPC4L PAQR4 PARD6G PCDH7 PCNA PCOLCE2 PDCD6IP PDE1C PDE3B PDE4D PDF PDLIM3 PDXP PGCKA1 PGRMC1 PHF10 PHKA1 PHLPP2 PI4K2B PIP4K2C PITPNB PKIA PKMYT1 PLBD1 PLEKHA3 PLEKHA7 PLEKHH2 PLSCR4 PM20D2 POLE2 POLH POLR1F POLR2A POLR3G POU3F2 POU6F1 PPIL1 PPM1E PPME1 PPP1R3E PRELID3A PRIM2 PRKAB1 PRKAR2B PRKCH PRKCQ PRKCSH PRMT5 PRNP PRR16 PRRG4 PRTFDC1 PTCH2 PTGER2 PTGFR PTN PTP4A2 PTPN1 PURA PYGO1 RAB28 RAB2A RAB38 RAB42 RAB8B RAB9B RAC3 RANBP1 RAP1B RAVER2 RBBP4 RBBP8 RBM38 RCN3 REEP1 RHOJ RILP RIMKLA RIMKLB RIMS2 RNF152 RORA RPGRIP1 RPS19BP1 RRM2 RRM2B RRP1B RSAD2 RTKN2 RUNX2 S1PR1 S1PR5 SATB2 SCARA3 SCARF2 SCD5 SCOC SDF2 SEMA3D SERPINE1 SESTD1 SFXN1 SGMS1 SH3BGRL2 SH3BP1 SH3GLB1 SHISA2 SHISA3 SIM2 SIMC1 SIX2 SIX4 SKAP2 SKP2 SLC16A10 SLC16A7 SLC1A3 SLC1A5 SLC25A46 SLC26A7 SLC2A13 SLC30A4 SLC35A1 SLC36A4 SLC38A1 SLC44A1 SLC49A4 SLC4A4 SLC6A8 SLC7A2 SLC7A7 SLC9A1 SLC9A2 SLC9A6 SMAD9 SMARCD3 SNRPB2 SNRPG SNX2 SNX27 SNX4 SORBS1 SOST SP5 SPHK1 SRD5A1 SRP19 SRPK2 SSPN ST6GALNAC3 STARD4 STK3 STOX1 STOX2 STT3B SUSD3 SUV39H2 SYNGR1 SYPL2 SYT11 SYT16 SYTL3 TAB2 TAGLN3 TBC1D4 TBP TBX1 TCF12 TESK2 TEX264 TFAP2E TFPI2 TGFB3 TGFBR2 TGFBRAP1 TGM2 THBS1 THBS2 TIGD1 TLR2 TMED5 TMEM106B TMEM117 TMEM123 TMEM182 TMEM200B TMEM243 TMEM245 TMEM60 TMEM64 TMEM74 TMEM79 TMEM97 TMEM9B TMOD2 TMTC1 TMX1 TNIP3 TNKS2 TPH1 TRAPPC6B TRIM6 TRMT13 TRPC3 TRPV4 TSEN15 TSLIG3C TSPAN12 TSPAN8 TTLL11 TWF1 TYMS UCN2 UFSP1 UHRF1 UNG USF2 USP13 USP38 USP43 VASH2 VCPKMT VEPH1 VGLL3 VSIG10 VXN WASF3 WDFY1 WDR72 WDR76 WWC1 XRCC3 YIF1B ZBTB44 ZC3H12C ZDHHC21 ZHX1 ZNF503 ZNF618 ZNF804A
